Paper: PMC2737286
Gene lists read by software from the paper's tables and supplementary files (Rummagene). Names were converted to human gene symbols, whatever the organism studied; row order is not kept.

Column: pone.0006986.s004.txt--SYMBOL; pone.0006986.s005.txt--SYMBOL; pone.0006986.s006.txt--SYMBOL
Caption: All DNA methylation data are available as **Table S1**  Raw data: methylation values.(5.96 MB TXT)  Click here for additional data file
Genes (751): COMT, PI3, THY1, TRPM5, IL11, PTHLH, TFF1, GALR1, CDKN1A, ETS2, CHD2, MAP3K8, PLAGL1, PLSCR3, MKRN3, NEO1, SNURF, CDKN1B, BAX, MAP2K6, VAMP8, NTRK2, DDB2, CADM4, SOX17, PADI4, TMEM63A, APOC2, CTSH, CCKAR, ZMYND10, APBA2, MLH1, GPX3, FYN, CTSD, ERG, MMP3, TIAM1, SYK, CD86, HDAC5, TFPI2, NOTCH1, CCN2, MMP7, RIPK2, RIPK1, MOS, ITGA6, TBX1, BMPR2, TMEFF2, GATA6, RIPK3, ACTG2, CSF3, HSPA2, BCL2A1, SERPINB5, CTSL, EVI2A, PLA2G2A, KIT, TIMP3, MFAP4, PTPRF, WNT5A, TDG, RRAS, ALOX12, HDAC11, TES, TRIM29, LMO1, AFF3, GLI2, ABCC2, ROR2, EGF, DUSP4, LCN2, TGFA, SLC14A1, FGFR2, EPS8, INHA, APBA1, PRSS8, EXT1, ITPR2, LYN, PROM1, MTA1, ABL1, TNFRSF1A, TFF2, HGF, MXI1, ACVR1C, SOX1, TJP2, RAN, LIG3, NAT2, SH3BP2, EPO, BMP4, MLLT3, DSP, EPHA2, CHI3L2, IL16, NES, ETV6, PARP1, TRAF4, TYK2, DIO3, NNAT, EPHA7, NEU1, TGFBR3, PXN, TEK, BDNF, SIN3B, KLK11, CDK6, ITPR3, HOXB13, CDKN1C, PMP22, TCF4, LCK, SERPINA5, MAPK4, KCNQ1, SMARCB1, EIF2AK2, DDIT3, KLK10, ACVR2B, CASP8, FER, CASP2, ETV1, DAPK1, ERBB3, BCL3, DSC2, SEMA3C, GSTM1, DNMT1, MC2R, IL18BP, XRCC2, TJP1, CDH17, WNT2B, ESR1, NRAS, HTR1B, MYH11, PTGS1, TRIP6, FZD7, MAPK10, PSCA, TNK1, IL1RN, FOLR1, ST6GAL1, PLXDC2, CSF3R, PSIP1, HOXA5, UBA52, RASGRF1, NEFL, PTPN6, SEMA3B, WNT8B, OSM, PGF, HOXA11, NPR2, TGFB3, TNFRSF10D, HLA-DQA2, MECOM, RASSF1, SMAD4, RIPK4, TFRC, EPHB3, HLA-DPB1, ZIM3, TFAP2C, MBD2, MME, RAB32, DCC, NRG1, KDR, EPHB1, TUBB3, GP1BB, VCAN, MYLK, FGF7, TSC2, SFTPC, CLK1, GABRA5, PDE1B, SLC5A5, MMP10, CFTR, PURA, ADGRE3, HDAC7, CSF1, CALCA, RYK, RBL2, FASTK, CEACAM1, MAPK14, FGF12, LMTK2, CRK, ACVR1B, GML, GNG7, RAD54B, PYCARD, MYBL2, PTK2, ABO, MLF1, HPSE, XPC, BLK, LIMK1, GLI3, IGF2R, FRK, ITK, LAT, RAF1, WRN, ROR1, GFAP, SMAD2, SPP1, PECAM1, THPO, ZAP70, PEG10, AGXT, ACVR1, NTRK1, FRZB, IRF7, NKX3-1, NQO1, CCNC, HLA-DPA1, TERT, DLK1, FGF6, CSF2, CD44, SMARCA4, TNFRSF10B, EFNA1, COL4A3, FANCG, CDKN2B, PDX1, DAB2IP, RUNX3, COL18A1, DST, NR2F6, FZD9, BMP3, MT1A, NGF, ERGIC3, ALPL, S100A2, TMEFF1, THBS1, MAS1, LOX, JAK3, PITX2, ID1, EPHB6, FN1, IL4, ARNT, ODC1, YES1, PTPRG, APP, GPX1, ZNF215, GNMT, ITGA2, MMP2, HOXC6, CCKBR, FAS, NUCLEOLIN, PLAU, POMC, EPHA3, KRAS, KDSR, CCR5, FGF8, MMP1, WEE1, TAL1, ERBB2, CCNE1, EDNRB, OPCML, IGFBP7, HLTF, GRB7, CTNNB1, CDC25B, PDGFRB, IFNG, STAT5A, RAP1A, CXCL9, AGTR1, PPARG, MATK, JAG2, JUNB, DMP1, CTNNA1, VIM, SLC5A8, COL1A2, COPG2, LRRK1, TNFRSF10A, CXCL8, PRDM2, TNC, UGT1A7, TCF7L2, TNFRSF10C, TMPRSS4, ERN1, CCND1, PLAT, DIRAS3, STK11, HLA-DOB, BMP2, GABRG3, MPO, KCNK4, LRRC32, IL1B, MYOD1, GPATCH3, CYP1A1, RARRES1, PTK6, IGFBP2, UNG, PRSS50, CTLA4, SEZ6L, PLAUR, EYA4, TM7SF3, LTA, ITGB4, TP73, IL12B, ITGB1, CDH1, PLAAT1, SEMA3F, IGF1, IL17RB, SEMA3A, SLC22A2, PKD2, KLF5, ABL2, USP29, MAP3K9, TWIST1, JAK2, CYP1B1, FGR, TUSC3, TESK2, VAV2, KRT13, LTB4R, IRAK3, BCR, RUNX1T1, GSTM2, CASP6, HBEGF, PROK2, FGFR4, IL6, B3GALT5, PDGFRA, AXL, CTTN, MGMT, FGFR3, MLH3, IGF1R, ARHGDIB, ONECUT2, TGFB1, RHOC, ERBB4, INSR, MYCN, ZNF264, PDGFA, APC, CREBBP, PTEN, CD34, MAPK9, ADCYAP1, MCAM, SGCE, HCK, HDAC1, CPNE1, MMP9, SFTPD, MCM2, CSTB, SNCG, SCGB3A1, AREG, MST1R, CASP10, CDH3, FGF9, LIG4, FGF5, DCN, ADGRF5, BMP6, MAPK12, ISL1, MPL, CAV1, FANCE, SPARC, MYCL, GAS7, EFNB3, SHH, COL6A1, ARHGAP9, S100A4, TIE1, DHCR24, BSG, DDR2, THBS2, C4B, DNMT3B, RARA, MMP14, TNFSF8, SFN, GRB10, E2F5, ENC1, NGFR, XRCC1, BCL2L2, CLDN4, SKI, BIRC5, IHH, FANCF, EPHX1, CAVIN3, ADAMTS12, PPARD, CRIPTO, LAMB1, HLA-F, HS3ST2, IGFBP3, IAPP, MAP3K1, GFI1, SPI1, MEST, TIMP2, DDR1, FGF2, HLA-DOA, SLC22A3, NOD2, NFKB1, CDH13, LEFTY2, ELL, CASP3, SFTPA1, PLG, PHLDA2, EGFR, HLA-DRA, HIF1A, MMP8, PRKAR1A, CSF1R, NTRK3, WNT1, NOS3, ETS1, IKZF1, MCC, JAG1, CHGA, FLT4, SLIT2, EPHB4, CD2, WT1, ABCB1, EPHA8, MAGEL2, CREB1, VAV1, SRC, HPN, UGT1A1, PEG3, NOS2, IL10, SIRPA, NID1, DAB2, MYB, SERPINB2, ERCC6, TNFRSF1B, WNT10B, HDAC9, SERPINE1, SFRP1, CCND3, DLC1, CDKN2A, PALM2AKAP2, IGF2, E2F3, SOD3, TNF, PTCH1, DES, CADM1, CCL3, CD9, ATP10A, NOTCH4, LIF, HOXB2, RHOH, MUSK, IL13, GSTP1, ABCA1, IMPACT, IL1A, COL1A1, FGF1, SOX2, TFDP1, NFKB2, CAPG, PODXL, CDK10, MUC1, IGFBP1, ESR2, CDH11, ICAM1, SFTPB, AXIN1, GABRB3, CRIP1, P2RX7, ICA1, PTCH2, CD1A, IGFBP5, TGFBI, RARB, HHIP, TSG101, PIK3R1, EDN1, PDGFB, MALT1, CAV2, ZP3, LAMC1, PENK, SHB, FLI1, FES, EGR4, INS, RBP1, PGR, AFDN, SNRPN, OGG1, CDK2, KRT1, BCL6, PLXDC1, GJB2, FGFR1, ABCG2, IL12A, VEGFB, GDF10, MSH2, HSD17B12, EPM2A, CD40, ERCC3, TGFB2, CD82, FLT1, NOTCH2, OAT, ASCL1, PTGS2, SLC67A1, KRT5, ASB4, MAF, NPY, AHR, BCAM, WNT2, APOC1, MCM6, IGFBP6, PTH1R, TK1, CD81, GNAS, APOA1, HOXA9, FABP3, MMP19, DNAJC15, CCNA1, IFNGR1, FHIT, RAD50, ASCL2, CPA4, IL2, NTSR1, GUCY2D, PARM1, NDN, IL3, GAS1, IFNGR2, PAX6, ALK, MSH3, EPHA1, TRDMT1, MAD2L1, ZIM2, CCND2, PTK2B, SMO, LMTK1, HIC1, EPHB2, RET, TNFSF10, ABCB4, MLLT6, IRF5, TYRO3, CEBPA, BMPR1A, LMO2, NOTCH3, PCDH1, ELK3, FLT3, ABCC5, EPHA5, HFE, PPP2R1B, NBL1, DSG1, ERCC1, CSK, S100A12, BRCA1, MET, CYP2E1, F2R, FGF3, HTR2A, AOC3, AIM2, PTPRO, CHFR, SPDEF, DLL1, LRP2, HLF, RASA1, AFP, PTPRH, HIC2, FANCA, PRSS1, GADD45A, PPAT, AKT1

Column: pone.0006986.s007.xls-Hypermethylated_CpGs-genes-Unnamed_1
Caption: A list of de novo methylated genes in each tumor entity is shown in **Table S4**  Hypermethylated genes per entity. This table summarizes genes becoming hypermethylated in hematological neoplasms.(0.06 MB XLS)  Click here for additional data file
Genes (148): ADAMTS12, IGF1R, DCC, TJP1, NEFL, EGFR, SLC5A8, SEMA3C, RIPK4, RARRES1, CALCA, MT1A, ASCL1, ESR1, NTSR1, MAF, FGF3, MMP2, PROK2, FZD7, PAX6, CHFR, FZD9, CHGA, KIT, PENK, ROR2, CDH1, FLT3, HIC1, SOX17, BCAM, CADM1, RET, CCNA1, GUCY2D, TWIST1, PDGFRA, THBS1, HTR1B, MYLK, EPHA7, SLC22A3, AGTR1, EPHB4, GRB10, IGFBP2, GDF10, TFAP2C, GALR1, NTRK2, SFRP1, APBA1, NGF, ONECUT2, ISL1, KDR, CEBPA, CCN2, INSR, PDX1, ETV1, HOXB13, FGF5, TFPI2, ATP10A, TAL1, HS3ST2, SOX2, IHH, ALK, ADCYAP1, RAB32, GATA6, GAS7, NPY, EPHA3, HOXA11, PTGS2, WT1, NRG1, DIO3, CFTR, ERG, SLIT2, SCGB3A1, WNT2, CTSL, HIC2, EPHB3, EPHA5, TBX1, IGF2, PLXDC2, SOX1, INHA, MYOD1, BDNF, IGFBP3, BMP2, HOXA9, IRAK3, DSC2, CCKBR, ERBB4, RBP1, ALOX12, CYP1B1, MECOM, ABO, GLI3, MOS, HHIP, KCNQ1, FRZB, TIMP3, LOX, FLT4, PALM2AKAP2, RASGRF1, IMPACT, NOTCH3, FGFR2, DLK1, DST, CDH3, COL18A1, MME, VCAN, CAVIN3, GABRB3, CDH11, OPCML, TMEFF2, EPO, EYA4, FLT1, PLAAT1, ASCL2, DAPK1, TUSC3, DES, TNK1, MLF1, NPR2, DAB2, IGFBP7, CDH13

Column: pone.0006986.s007.xls-Hypermethylated_CpGs-genes-Unnamed_4
Genes (132): HOXA5, CDH11, PLXDC2, DSC2, FGFR2, GDF10, MOS, MECOM, NEFL, PDX1, ROR2, NGF, MATK, MT1A, GRB10, TNK1, SLC5A8, MYLK, HIC2, IGFBP2, MMP2, CHGA, CDH1, CYP1B1, TJP1, CALCA, TEK, IRAK3, FZD9, ISL1, LOX, SEMA3C, SFRP1, PAX6, PENK, ADAMTS12, GALR1, SOX2, CADM4, CAVIN3, ONECUT2, BMP2, ETV1, MLF1, DAB2, PHLDA2, ERG, HTR1B, ASCL1, GABRB3, SOX17, IHH, COL18A1, DLK1, NTSR1, HOXA11, HOXA9, SLC22A3, FRZB, COL1A2, BCAM, IGF2, CFTR, RAB32, FLT4, ATP10A, TGFBI, PTGS2, THBS1, CEBPA, HOXB13, WNT2, CCNA1, TIMP3, ASCL2, GUCY2D, SOX1, TNFRSF10C, EYA4, MYOD1, GATA6, FLT1, TFAP2C, TWIST1, FLT3, ERBB4, PLAAT1, EPO, WT1, EGFR, IMPACT, ALK, IGFBP3, NTRK2, PDGFRA, CTSL, GAS7, ADCYAP1, CDKN2A, KDR, IGFBP7, CDH13, EPHA8, RET, PALM2AKAP2, DES, ABO, HS3ST2, TUSC3, NPY, EPHA7, EPHA5, TMEFF2, TAL1, NOTCH3, INHA, AGTR1, DIO3, SCGB3A1, F2R, NPR2, FGF3, CDH3, DAPK1, SLIT2, BDNF, ESR1, NRG1, CADM1, PITX2, RBP1, DCC

Column: pone.0006986.s007.xls-Hypermethylated_CpGs-genes-Unnamed_7
Genes (64): WNT2, SOX17, ISL1, GALR1, GJB2, EPHA5, ASCL2, DSC2, SFRP1, EGFR, IGFBP7, RASGRF1, CSF1, NEFL, NTRK2, RAB32, DES, ITGA2, NRG1, PTGS2, KDR, CFTR, RBP1, CHGA, GABRB3, CTSL, EPHA7, HIC2, ADCYAP1, TJP1, DLK1, PAX6, SOX1, SEMA3C, CCKBR, ADAMTS12, TIMP3, SLC5A8, EYA4, CCND2, HTR1B, TUSC3, PENK, HS3ST2, DIO3, ETV1, PDGFRA, IGFBP3, OPCML, MYOD1, SLC22A3, DLL1, CDH13, CCNA1, FRZB, SCGB3A1, PROK2, IGF2, HOXA9, GUCY2D, PALM2AKAP2, DAPK1, F2R, CDH11

Column: pone.0006986.s007.xls-Hypermethylated_CpGs-genes-Unnamed_10
Genes (82): SLIT2, FLT4, EYA4, MT1A, DCC, IHH, TJP1, SCGB3A1, NTSR1, NEFL, TUSC3, NGF, IGFBP5, IMPACT, DAPK1, HS3ST2, DIO3, SLC22A3, IGF2, SFRP1, TIMP3, FGF3, GATA6, GABRB3, CTSL, WT1, HIC1, SPI1, PDX1, EGFR, ABO, HOXA9, HTR1B, AGTR1, PALM2AKAP2, CADM1, CDH13, DLK1, RAB32, GALR1, CHGA, MMP2, CALCA, ISL1, SEMA3C, FGFR2, ONECUT2, BLK, HHIP, SLC5A8, PLXDC2, PTGS2, NPR2, SOX17, ETV1, PENK, PROK2, KDR, INHA, CDH11, EPHA7, IGFBP1, TFAP2C, MOS, DSC2, SOX1, CFTR, ATP10A, ERBB4, ADCYAP1, MYOD1, GAS7, GRB10, MAF, PITX2, CDH1, ASCL2, TMEFF2, TNK1, MLF1, NOTCH3, IGF1R

Column: pone.0006986.s007.xls-Hypermethylated_CpGs-genes-Unnamed_13
Genes (24): CADM1, MME, MLF1, DLK1, NTRK2, ALK, FZD9, CTSL, PARM1, EYA4, CHGA, TWIST1, FGF2, HS3ST2, DAPK1, PTGS2, RAB32, PRSS1, FGFR2, PAX6, ISL1, MYOD1, ADAMTS12, PTPRG

Column: pone.0006986.s007.xls-Hypermethylated_CpGs-genes-Unnamed_16
Genes (38): MYOD1, ETV1, PTCH2, SFTPB, CHGA, ASCL2, MECOM, SFRP1, HOXA9, IRAK3, GRB10, KDR, HOXA11, RBP1, LTA, COL18A1, CALCA, BLK, IL10, NOTCH3, DIO3, CDKN2A, LCK, HIC2, ADAMTS12, HIC1, NPY, RUNX3, HOXB13, DLL1, NPR2, TGFBI, FZD9, SLIT2, BMP2, RET, CDH1, IGFBP2

Column: pone.0006986.s007.xls-Hypermethylated_CpGs-genes-Unnamed_25
Genes (57): SOX17, CYP1B1, TMEFF2, DCC, SEMA3C, PI3, MPO, PALM2AKAP2, CHGA, PTGS2, ISL1, EGFR, PARM1, CLDN4, HTR1B, HLA-DOB, FZD9, MYOD1, HS3ST2, NEFL, RUNX3, IL17RB, RAP1A, TJP1, PLAAT1, ETV1, EPHX1, PRSS1, RAB32, PTH1R, GABRB3, CCL3, SFRP1, FGFR2, NGF, EYA4, DHCR24, CADM1, PTK6, WNT8B, NTRK2, AGTR1, GALR1, COL4A3, DLK1, IFNG, AIM2, KDR, TES, CPA4, CFTR, DST, SLC22A3, RBP1, ZNF215, WNT2, PENK

Column: pone.0006986.s007.xls-Hypermethylated_CpGs-genes-Unnamed_28
Genes (101): HOXA11, SHH, MOS, ASCL1, CCKBR, SOX2, RET, NEFL, IGF2, MYOD1, FGFR2, ASCL2, TNK1, CCNA1, WNT2, CTSL, EPHA7, EPS8, TP73, TGFBI, MLF1, LTA, RASGRF1, CALCA, ETV1, FZD9, SLIT2, DCC, DIO3, CDH13, KDR, AFDN, EYA4, CCN2, PALM2AKAP2, AGTR1, NRG1, PDGFRA, SFRP1, RARRES1, CYP1B1, SLC22A3, COL18A1, MT1A, IGFBP3, IRAK3, IL17RB, CADM1, GNMT, TBX1, CHGA, NTRK2, ISL1, FGF2, PENK, TAL1, CFTR, CAVIN3, ESR1, CCND1, TERT, BMP6, GATA6, CD40, TMEFF2, GALR1, TJP1, PGF, PITX2, HLA-F, CDH1, DES, MET, DSC2, SLC5A8, HS3ST2, MECOM, FRZB, PLAAT1, DLK1, TFAP2C, TFPI2, TIMP3, PARM1, CDH11, ADAMTS12, TNC, IMPACT, IHH, EPO, MEST, ADCYAP1, BCAM, SOX17, HTR1B, FGF3, HOXB13, GABRB3, RBP1, NGF, SOX1

Column: pone.0006986.s007.xls-Hypermethylated_CpGs-genes-Unnamed_31
Genes (5): ITK, CTLA4, PDGFRA, LCK, CALCA

Column: pone.0006986.s007.xls-Hypermethylated_CpGs-genes-Unnamed_40
Genes (7): ALOX12, CDKN2B, FZD9, MOS, DIO3, HS3ST2, MYOD1

Column: pone.0006986.s008.xls-Hypomethylated_CpGs-genes-Unnamed_1
Caption: (Figure 4B). A list of hypomethylated genes in each tumor entity is shown in **Table S5**  Hypomethylated genes per entity. This table summarizes genes becoming hypomethylated in hematological neoplasms.(0.04 MB XLS)  Click here for additional data file
Genes (49): LRRK1, IL1RN, IL1B, APOA1, THPO, IFNG, SMARCB1, FRK, ASB4, NBL1, PADI4, DMP1, LMTK1, DSG1, APBA2, TFF2, MMP19, AOC3, KRT13, ADGRE3, BCR, ABCB4, MAP3K8, PLA2G2A, IL4, LEFTY2, WEE1, FGFR4, TRPM5, SPDEF, SIN3B, CSF3, JAK3, ZAP70, SNCG, EGF, IGF1, NOS3, ACTG2, PARP1, SLC67A1, PDGFB, TRIM29, PGR, DDIT3, CTSD, CHI3L2, MUC1, LIG3

Column: pone.0006986.s008.xls-Hypomethylated_CpGs-genes-Unnamed_4
Genes (50): MBD2, IL12B, LEFTY2, CTSD, DNAJC15, PRSS1, PARP1, PI3, FGFR4, SLC67A1, LIG3, DSG1, LRRK1, IL4, WEE1, NBL1, RARA, LMTK1, SMARCB1, IL2, EDNRB, MAP3K8, STAT5A, HGF, ASB4, RIPK1, CSF2, DDR2, PADI4, TNFRSF10C, PTH1R, PDGFB, APOA1, TMPRSS4, NOS2, MUC1, DDIT3, TRPM5, PLA2G2A, IFNG, GFAP, NOS3, EGF, ZAP70, IGF1, ABCB4, PROM1, CSF3, AGXT, HDAC7

Column: pone.0006986.s008.xls-Hypomethylated_CpGs-genes-Unnamed_7
Genes (25): SMARCB1, TMPRSS4, CXCL9, ZAP70, EGF, RHOH, PLA2G2A, LMTK1, IL4, MMP19, NOS2, CSF2, SLC67A1, ABCB4, RIPK1, DDIT3, IL12B, MBD2, EDNRB, CSF3, FGR, LEFTY2, WEE1, PROM1, ASB4

Column: pone.0006986.s008.xls-Hypomethylated_CpGs-genes-Unnamed_13
Genes (22): SFTPA1, FGR, IGF1, CTSD, TMPRSS4, ZAP70, PTH1R, BCR, MUC1, KRT13, LEFTY2, DNAJC15, LTB4R, SLC67A1, PECAM1, DDIT3, CHI3L2, PRDM2, PGF, SMARCB1, MMP14, CSF3

Column: pone.0006986.s008.xls-Hypomethylated_CpGs-genes-Unnamed_16
Genes (12): IGF1, APOA1, NID1, GFAP, HGF, LIG3, NBL1, FRK, ADGRE3, SNCG, PLAT, ITK

Column: pone.0006986.s008.xls-Hypomethylated_CpGs-genes-Unnamed_19
Genes (15): NOD2, ZAP70, IL12B, STAT5A, MUC1, CHI3L2, IGF1, PECAM1, CTLA4, CTSD, TM7SF3, LMO2, IL18BP, KRT13, MMP14

Column: pone.0006986.s008.xls-Hypomethylated_CpGs-genes-Unnamed_24
Genes (16): SLC67A1, RARA, PECAM1, LMO2, GNG7, CSF1R, CSF3, ZAP70, CSF3R, GSTM1, TNFRSF1A, CCN2, LTB4R, EPHA2, THPO, MMP14

Column: pone.0006986.s008.xls-Hypomethylated_CpGs-genes-Unnamed_27
Genes (15): STAT5A, IL10, CD1A, MFAP4, CD82, IFNGR2, THPO, MMP9, AOC3, GFI1, SPARC, TM7SF3, IL16, MBD2, LMO2

Column: pone.0006986.s008.xls-Hypomethylated_CpGs-genes-Unnamed_30
Genes (7): NOD2, CD82, MMP9, NOS3, S100A2, GFI1, AIM2

Column: pone.0006986.s008.xls-Hypomethylated_CpGs-genes-Unnamed_35
Genes (38): S100A2, MBD2, GRB7, LMO2, CRIP1, AXIN1, MMP9, STAT5A, CSF3, PTH1R, IL10, DDR1, VAMP8, ERCC1, PECAM1, ERN1, GSTM2, MPL, NOTCH4, GFI1, APBA2, TNFRSF1A, PDGFB, TIE1, IFNGR2, JAK3, RARA, CHI3L2, OGG1, CD1A, MST1R, SPI1, LTB4R, CSF3R, HOXB2, CD82, NOD2, IL1RN
